Paper: PMC6581884
Source: Rummagene, which extracts columns of genes from supplementary tables. Genes are given as human symbols even where the study used another organism, and not in the table's order.

Column: mmc1.docx-0-ABL1
Genes (33): CARS1, ARID1A, BLM, BRAF, ABL2, BCOR, BAP1, AKT2, BCR, CARD11, BRCA1, ATM, BCL2, ALK, BCL3, BCL6, ATR, BRCA2, ACVR1B, BCL11B, AXIN2, AKT1, BMPR1A, AFF3, ASXL1, ARID2, APC, ATRX, ARHGEF12, AXIN1, AKAP9, BCL11A, ATF1

Column: mmc1.docx-0-CBFA2T3
Genes (33): CREBBP, DNMT3A, CDKN2A, DDX5, COL1A1, EGFR, CCND3, CIC, CYLD, CBLB, DDX6, ERCC3, CCND2, CREB1, DEK, ELK4, CHEK2, CCND1, EP300, CBLC, ERBB2, CDH1, CDX2, CEBPA, CDKN2C, CDC73, CTNNB1, CDK6, DDIT3, CHEK1, DAXX, DDB2, CDH11

Column: mmc1.docx-0-ERCC4
Genes (34): FOXL2, FGFR1, FANCD2, FANCC, ERCC5, SLX4, FGFR2, FANCG, MECOM, ETV4, FANCA, FANCM, FANCI, FBXW7, EWSR1, FEV, FLCN, CEP43, FUS, BRIP1, ETV6, FANCB, EXT2, AMER1, FANCF, FLT3, FOXP1, FANCL, FH, EZH2, FGFR3, EXT1, ERCC6, FANCE

Column: mmc1.docx-0-GATA1
Genes (34): GNAQ, IDH1, MAML2, KDM6A, H3-3A, KRAS, IKZF1, LMO2, MAFB, MDM2, GATA3, HMGA2, MED12, KDR, IL2, IDH2, JAK2, IRF4, MDM4, JUN, GPC3, KDM5C, HNF1A, HMGA1, GOPC, LCK, MAP2K4, GNAS, KIT, HRAS, GNA11, IL7R, MAF, GOLGA5

Column: mmc1.docx-0-MEN1
Genes (33): MLH3, NRAS, NOTCH1, NTRK1, MYCL, MYD88, MUTYH, NCOA4, MET, NSD1, MLH1, MYB, MLLT3, NONO, NIN, KAT6A, MPL, NF2, NOTCH2, MSH6, NFE2L2, MYC, KMT2C, NFKB2, MITF, NR4A3, NF1, MYCN, MSH2, KMT2A, NTRK3, NPM1, NCOA2

Column: mmc1.docx-0-NUP214
Genes (34): PTEN, PDE4DIP, POLE, PDGFRA, RB1, PRKAR1A, SDHD, PIK3CA, SF3B1, SDHB, RET, PAX8, PML, PPARG, ROS1, PALB2, RAD51C, PBRM1, POLH, REL, RAF1, PPP2R1A, PTPN11, PIK3R1, PLAG1, PDGFRB, RNF213, PDGFB, PTCH1, RUNX1, SETD2, NUP98, PIM1, PMS2

Column: mmc1.docx-0-SH3GL1
Genes (31): TLX1, SRGAP3, SMARCA4, TSHR, STK11, TP53, SRSF2, VHL, TSC1, SOCS1, SUZ12, STAT3, TCL1A, WT1, TNFAIP3, SMARCB1, WRN, TET2, XPC, XPA, TSC2, TCF3, ZNF521, SYK, TPR, SMO, USP6, TFG, SMAD4, SS18, SUFU
